Gene lists read by software from the paper's tables and supplementary files (Rummagene). Names were converted to human gene symbols, whatever the organism studied; row order is not kept.

Genes (19): BDNF TMEM204 PM20D1 FKBP5 SLC6A4 PRDM8 CYP2E1 ADIPOQ VWDE CRH NR3C2 LDHC SLC43A2 SCG5 LTA NR3C1 HOXA4 CRHBP HOXA5
Column: 41598_2024_78035_MOESM1_ESM.docx-0-Gene; 41598_2024_78035_MOESM2_ESM.xlsx-DBNm_War_Trauma_ACEs-Gene

Genes (17): BDNF TMEM204 CRH SLC43A2 CYP2E1 FKBP5 ADIPOQ NR3C1 HOXA4 LTA PRDM8 VWDE SLC6A4 NR3C2 SCG5 HOXA5 CRHBP
Column: 41598_2024_78035_MOESM2_ESM.xlsx-DNAm_War_Trauma_No_FDR-Gene

Paper: PMC11560948
